Paper: PMC6175040
Source: Rummagene, which extracts columns of genes from supplementary tables. Genes are given as human symbols even where the study used another organism, and not in the table's order.

Column: v1.xml-Table_1-Class_Gene
Genes (32): ABCC2, CHUK, CXCL12, CYP2C9, EPHX1, GSTA1, GSTM1, GSTP1, GSTT1, HPSE, IL10, IL10RA, IL1A, IL1B, IL4, IL6, LTC4S, MT-CO2, MTHFR, MTR, NBN, NFKB1, PTGES, TLR1, TLR2, TLR9, TP53, UGT1A1, XPA, XPC, XRCC1, XRCC3
